Paper: PMC11464144
Gene lists read by software from the paper's tables and supplementary files (Rummagene). Names were converted to human gene symbols, whatever the organism studied; row order is not kept.

Column: ACEL-23-e14261.nxml-TABLE_2-Gene; ACEL-23-e14261-s001.xlsx-Supp_Table_10-Unnamed_2; ACEL-23-e14261-s001.xlsx-Supp_Table_11-Unnamed_2; ACEL-23-e14261-s001.xlsx-Supp_Table_13-Supplemental_Table_13_Summary_of_literature_for_genes_identified_by_CMA_TWAS
Genes (14): ATG2A C16orf54 CALM2 CCNI DAAM2 ERGIC1 LSP1 MTX1 ODC1 PTPRC SNTB1 TEC TOPORS TP53INP2

Column: ACEL-23-e14261-s001.xlsx-Supp_Table_7-Unnamed_12
Genes (24): CALR COQ10A EEIG1 FARSA FBXL5 FLT3 GLS2 GRB2 INS-IGF2 KCNQ1 KLHDC7A LARP4B LHX3 MAP2K4 MIP MPRIP MRTFA PIP5KL1 PPDPF QSOX2 RNF186 SHH TRMT1 WDR37

Column: ACEL-23-e14261-s001.xlsx-Supp_Table_10-Unnamed_3
Genes (13): ATG2A C16orf54 CALM2 CCNI DAAM2 ERGIC1 LSP1 MTX1 ODC1 PTPRC SNTB1 TOPORS TP53INP2

Column: ACEL-23-e14261-s001.xlsx-Supp_Table_10-Unnamed_16
Genes (6): CCNI ERGIC1 LSP1 SNTB1 TEC TOPORS

Column: ACEL-23-e14261-s001.xlsx-Supp_Table_11-Unnamed_28
Genes (12): CALM2 EFNA3 EPAS1 GSS HAS2 INS-IGF2 MTX1 MUC1 NCOA6 PIGU SLC25A45 STPG4
